Source: Rummagene, which extracts columns of genes from supplementary tables. Genes are given as human symbols even where the study used another organism, and not in the table's order.

Genes (11): ABCC2, CLDN6, CPS1, CYP4B1, DLGAP5, FGB, KRT6A, LTB, SACK1A, TPPP3, VSIG2
Column: jpm-13-00482.nxml--Model_Gene_ID
Caption: **Table 2**  The coefficient of model genesLTBDLGAP5TPPP3FAM83AABCC2VSIG2CPS1CYP4B1CLDN6FGBKRT6A

Paper: PMC10051631
